Source: Rummagene, which extracts columns of genes from supplementary tables. Genes are given as human symbols even where the study used another organism, and not in the table's order.

Genes (9): EBF4 SERPINE1 TMEM106A EGFR YBX1 CCNA2 MMP1 DGKI MEF2B
Column: 41419_2024_7259_MOESM3_ESM.xlsx-Supplementary_Table_3-Supplementary_Table_S3_The_sequences_of_RT-qPCR_primers_used_in_this_study

Paper: PMC11655847
